Paper: PMC7518186
Source: Rummagene, which extracts columns of genes from supplementary tables. Genes are given as human symbols even where the study used another organism, and not in the table's order.

Column: peerj-08-9957-s006.xlsx-Sheet1-Table_S6_Differentially_expressed_mRNAs_in_D0_and_D360_comparisons
Caption: S5, and 815 (257 upregulated) DEGs between D0 and D360 (Figs. 2A & 2B, **Table S6**)  Differentially expressed mRNAs in D0 and D360 comparisons  Click here for additional data file
Genes (693): IL2RG, ZNF260, TNFRSF6B, AFF2, UTP3, F5, TXNDC17, CCDC8, ZNF488, TGM3, SEMA4A, HOXA1, MOSPD2, ANGPT2, IGF1, KCNS3, CPZ, CCDC80, CD74, FBLN7, SLC2A12, BEND6, GPR153, NOL3, TOMM20, PEX7, DTX4, PTER, DUSP5, SLC25A13, MFAP3, ITGAD, TSNAXIP1, PTX3, MYO1G, TNFSF4, FNIP1, FGD3, SIX1, GLP2R, ALG2, CLIC2, CHN2, FHOD3, PTGFRN, NUPR1, ADRB2, ZFP36, PTGER4, MAP2K6, CUBN, FAT3, CRHR2, HS3ST6, DNAAF1, CD3D, F2RL2, ADGRG1, TMUB1, AKAP12, ETS2, DBN1, VAMP1, SLC16A6, ATIC, S100A1, S100A2, IDH1, METRNL, NUDCD2, DNA2, MATN2, CYTL1, FOXO6, BCDIN3D, FOS, CNTFR, CD14, KDM6A, ARHGEF5, HACD1, FDFT1, IL2RB, FHL5, GALNT17, CLEC5A, CHAD, LDHD, ING3, ANK3, MFAP2, DHDH, NXN, KCNJ8, RGCC, KIF17, ASB12, PLTP, HMGN4, BCL7A, FABP3, UNC119B, LIPG, USH1G, NDUFAF4, KCNAB2, PSMB9, IDO1, CFAP52, MERTK, SLC6A1, ZBTB21, GABPB2, DPAGT1, IGFN1, MYOF, XDH, PELI1, IFRD1, CCL1, KLF16, DMKN, AARD, XPNPEP2, RFTN1, PDE7B, IKZF1, MAN1C1, CALM3, IVD, ERP29, NEU3, ANTXR1, BTC, JAK3, SOD3, MKRN2OS, NETO1, MEDAG, SLC25A10, HPDL, CD244, CSRNP1, LEP, RCOR2, SLC31A1, MYO1F, PRG4, PGM2L1, TTC21A, PEX11B, NAA40, EPHB2, FILIP1, CD6, DGKG, NEDD4, AMPD1, SLC45A4, SEMA4D, TNFRSF8, BRWD3, CNMD, MSH4, SYT12, PTGS2, ARID5B, STX10, FGF10, ARRDC2, MEGF10, ANTXR2, FOSB, LAMP3, TMEM170A, UNC119, ACRBP, ARHGEF40, PEX11A, ELL2, ZNF48, BATF3, ARFIP2, ABHD2, PGPEP1L, CSF1, SPHK2, ASB15, HBP1, CELF2, SMIM3, ZKSCAN5, CFAP54, FBXO33, ICMT, ASF1B, PER1, PHYH, NPTX2, PAK1, FAABTP, DBNDD1, ZNF385D, TNNI1, GYG1, AGK, NINJ2, ACOT7, RRAD, DIO2, PTK7, ATF3, GREM1, TMEM14A, C1QTNF6, MX2, PAF1, REEP1, RUNX1, LY6G5B, LRRC38, ANKRD24, LINGO4, DIAPH1, RABGGTB, SDHAF1, MID1IP1, STYXL1, ARL16, FGF7, PM20D2, CLDN6, MYPN, LRRC39, NTN1, NKX3-1, MAPRE2, GARIN4, FUCA1, ZSCAN20, PLXDC1, EYA4, P3H4, AKIRIN2, TRIM55, NCF2, PPP1R14A, ZNF385B, CABYR, ABCC8, KCNN1, FGFR4, CA14, EVI2B, SLC7A8, JAML, FGF11, EML5, PITX3, TMCC1, ARMC2, KCNT1, SH3KBP1, TIAM2, DUSP2, CISH, KLHL30, CENPF, FBN3, NR4A3, MSTN, MINPP1, SIT1, IL10RA, MX1, TP63, HS3ST5, IRF8, TIPARP, TLE4, ABTB2, FLT3, ADGRL1, ADIPOQ, TRIM63, MMP2, C1RL, CDKN2C, PPP1R3A, ZNF385A, DACT2, BCL6, ALDH2, ARHGAP26, DNAJB4, IGFBP3, EDEM3, NT5C1A, STXBP5L, HSPA6, CCDC3, TGFB2, NDRG1, EXOC8, COL1A2, PELI3, EDN1, PRKCQ, CAND2, FMO3, SYNGAP1, ZBTB16, STIL, TNFSF18, ADAMTS4, SLC1A2, CCDC110, GSTA1, IL17B, SPECC1, RAB40C, ADAMTS2, MYOD1, LRRC8B, TTC39C, BTG2, ZBED1, AFF1, S1PR4, TBX3, IL1RN, LRP8, TMEM100, WDFY4, FBN2, CACHD1, LOX, SIRPB2, PBK, ZMPSTE24, COG8, SH2D5, SLA, ECE2, PPARA, ASF1A, YIPF7, KLHL25, ENOX2, FRZB, PPP1R3C, UPF3A, NPTX1, SDC4, TAP1, TBL2, ASB14, BPGM, ABCC3, DRD1, NIPA1, HOXD1, B4GALT6, ABLIM3, ELN, CMBL, HSPB3, ARC, RASSF2, SLC4A3, CDK4, PDE4C, ATPSCKMT, ST8SIA2, PPP1R12C, ACP6, TIGD4, PLAUR, CXCL10, BACH1, AHI1, IER5, XYLT1, CFH, TMEM116, TRIM62, APOLD1, SDS, AGPAT2, SERPINE1, PLEKHF1, GSR, UPP1, GADL1, PDZRN3, NOS3, IQCB1, IGF2BP3, IFT46, MAFF, MTUS1, ADGRF1, RUSC2, RAB3A, TCP11L2, COMP, RAB30, PDE7A, CLEC6A, RNF115, ARID5A, UBIAD1, SLN, KBTBD7, GREB1, FNIP2, ANGPTL5, ERRFI1, NPR3, MEGF6, PAICS, ADCY1, TPPP, UBE2D1, CCDC51, LINGO1, RAD51C, SPN, NANOS1, IL3RA, HSPB2, DHRS7, KLHL8, RGS1, NAALADL2, RHOU, ABHD4, SLC22A23, PLCD3, BACH2, WDFY2, SNAI3, CXCL9, SFRP5, CIDEC, ANO7, LACTB, RNF122, PPIL1, PARP3, ZNF557, PAPPA, PRKAB2, SGK1, L1CAM, CNR1, HPRT1, ABAT, ME3, ZNF852, PPP1R1B, STARD10, FOSL1, TEN1, IGF2, RIGI, RNF145, CCL27, ABCG1, HDAC9, COL11A1, JAGN1, C7, FITM2, TUBA3E, ZGRF1, FSIP1, IFI6, TULP2, DUSP10, KIAA0408, ATXN7L1, PDXK, PLIN2, BDNF, SGCD, GADD45G, TFRC, ECSCR, BPNT1, RASGRP1, PTPRC, ADCY6, FADS3, HSF4, SIM2, FNBP1, IL7R, PPP1R3B, MMP9, ZFP1, LPXN, CPXM2, FCER1G, MAGEL2, CITED2, SFRP2, DECR2, USP28, PSMG1, TNMD, GADD45A, FASLG, FMOD, IL1R2, RDH11, TLCD2, KLHL38, SGPL1, ALOX5AP, ADGRE1, CASZ1, IGLON5, EXO5, PPP1R15A, PPP3CA, ESRP2, HDGFL1, MSS51, PKIB, DNTTIP1, AKR1C3, ZNF683, HR, NDC80, LDAH, ZNF367, CFP, DNM1, MTERF1, GARIN2, HSPA1L, CD8B, TMEM107, ARSI, PPARGC1B, TRANK1, TENT5C, KLHL27, CORO1A, OTOR, CIART, TM7SF3, NUDT13, CCDC158, CACNA2D3, FXYD5, ZNF432, COL2A1, CHRND, MYL4, FMO2, FLYWCH1, RNF144B, ANGPTL7, KSR1, KCTD5, ALPK2, HPGD, HPS6, EML6, LEF1, COL1A1, PLCXD3, IGSF23, ATXN7L3, ALG9, ORMDL2, CCDC7, NOL9, OTUD1, GPX2, GPNMB, CD300LG, THOC6, TRAFD1, MAK16, PITX1, RPA3, SKAP1, LAMB3, NDUFAF2, RBM20, SDC1, SIGMAR1, PACRGL, SMIM5, UBA7, REEP4, NR2F1, CCL19, DNAJB5, MXD1, EVI2A, ADAMTS17, CCDC136, PROCR, CEMIP2, ASS1, CD1E, PKHD1, TNP1, CPM, TRIM6, SMG1, SHISA2, GFPT2, APOC2, TLCD1, CTXN3, SPATA20, TAGAP, MYOG, KIAA1217, EGR1, BHLHE40, RSAD2, KAT6B, AHCYL2, RNF150, PRMT3, RGS2, GPT2, ABL2, OCEL1, HK3, ARFGAP3, FABP4, VEGFB, NYAP1, ITPK1, SLC5A6, STBD1, SLC16A7, TFCP2L1, SLC3A1, FPGT, TRIB1, PROM1, ETNPPL, MYLK3, RPGR, SGMS2, TMEM233, GLDN, ASNS, RASD1, GP5, B3GNT9, ZNF639, CCN1, ASB4, SLC4A4, LRRC20, ADAT1, ENAH, MAPRE3, KCNA5, RAB9A, NFIL3, KERA, KCNJ15, PIK3CG, RFXANK, PIGH, KLF6, TMEM183A, ACOT8, ARHGAP27, DNAH17, MLXIPL, GOLPH3L, IKZF3, PUSL1, CHI3L1, PGAM1, ENAM, MET, CITED1, PFKFB3, IVNS1ABP, HHIP, APOBEC3F

Column: peerj-08-9957-s005.xlsx-Sheet1-Table_S5_Differentially_expressed_mRNAs_in_E120_and_D0_comparisons
Caption: between E90 and E120 (Table S4), 929 (672 upregulated) DEGs between E120 and D0 (**Table S5**)  Differentially expressed mRNAs in E120 and D0 comparisons  Click here for additional data file
Genes (804): RGS8, ERAP2, GNL3, TIMM8A, KIF11, GAL3ST4, ESPL1, LEF1, EFS, TCEAL9, ARMCX4, SFRP2, GASK1A, CLSPN, HMGB2, PLTP, MAVS, TNFRSF12A, SLC4A1, TUBA8, LRRTM3, BAX, RAD54L, GTPBP4, STX10, PADI2, PPP1R1A, SPATA6, SLC29A2, SLC7A7, SYNPO, MYBL2, KCNH6, DPYSL4, PPM1N, TYMS, GREB1, CTHRC1, CNMD, DNAH1, MRPS18A, ILDR2, CHCHD4, NDUFB4, NAMPT, TRIL, RBM38, BGN, RIBC1, PAPLN, ECE2, MAPK8IP1, SMC2, RIMS1, CPT1A, PLPPR1, GPX8, LHFPL2, ADGRG2, AURKB, CDCA3, UNC119, ALB, CDK5RAP2, COL21A1, DDO, KIFC1, CFAP69, CCL27, KCNJ12, SPAG5, TTK, PLIN4, GLI1, FER1L6, IL25, POSTN, FAM171A1, RTL1, DPY19L3, ASNS, TANC2, ACSL4, SCRN1, PIK3R2, KCNK2, XKR5, IGF1, ESRRA, NQO1, PLEKHA7, ARHGEF26, COL11A2, CKMT2, GPX7, PDHX, PEG10, KLHL4, KIF14, UBE2T, SYT6, PRC1, BCHE, CKAP2L, RASSF2, TMCC2, MEX3A, COQ8A, ENHO, GALNT15, PTX3, GPC3, GADD45G, KIF20A, DIAPH3, MAD2L1, CENPF, MARCKSL1, CDCA8, CDO1, ERCC6L, SDCCAG8, HMMR, MCRIP2, UBIAD1, ADAMTS12, NCALD, PRND, CENPT, PIP5KL1, LIPG, TYRO3, CERCAM, ITPK1, YDJC, CBX2, E2F1, CSDC2, COL6A6, PTPRCAP, ECI1, MCM2, GLT8D2, MAP3K7CL, TMEM169, STBD1, NOXO1, CRISPLD2, MEGF10, CA4, TKFC, AURKA, ANKRD50, E2F7, PRDM1, SKP2, CHRNE, SYNE3, DKK2, PTX4, COL2A1, ARL16, PHKA1, KCNG2, MBOAT2, HSPA6, EVI2B, KATNIP, CX3CR1, PVALB, EPHA7, PEDS1, COL11A1, TROAP, TUBE1, NEK2, ARHGAP24, HHIP, NCAPD2, CHAC1, AEN, SNCG, SIX2, SNAI3, TULP2, TMEM14A, TICRR, KLF9, GMIP, GLB1L, NUF2, CHCHD10, CENPE, PLK1, TRIM63, NIFK, TCF19, NELL1, SLITRK6, SAMD8, NRK, UTP4, HHLA2, SULT1B1, DLGAP1, PITX1, AHSP, NPNT, CDC42BPG, DDAH1, CLDN10, ABI3BP, PDXK, COMP, DET1, RNASEL, DNAJB5, UNC13C, RFC2, YPEL1, PDZD7, AMPD1, S100A2, USP2, MYL3, ATOH8, GSR, FASTKD5, TMEM132C, LRATD2, ARHGAP42, AGPAT2, EBF4, COL24A1, HELLS, MAPK12, NOS2, SFI1, ZNF48, MYCN, CDC6, ARMCX2, PDHA1, CPQ, WWC1, SMS, ZNF572, SLC25A20, MYL4, NAALADL2, IL17B, CCNF, CHN2, SPIN4, ARRDC2, CYBB, CC2D2A, PAPPA2, SUSD5, DCLK2, TIAM2, OPRL1, ACSL1, SYT17, MCM4, MB, GTF3A, PNPLA2, DAPK2, BCAR3, ACOT7, BARD1, LPCAT4, ABCC1, BUB1B, FKBP5, SCN9A, RBL1, FNDC5, DUSP8, SLC24A2, ACACB, ZBTB43, NUSAP1, LPIN1, ABCC3, PM20D2, FABP3, MICAL2, NTRK2, PLEKHH1, BAG3, CHTF18, PFKFB3, ATP1B1, PTCD3, SALL2, SAMD14, CDK1, PAK3, FOSL1, PPIF, DIO3, FBXW9, BLM, SYT11, FKBP10, STMN1, GPD1, SFRP1, CENPK, HBM, HEMGN, OTUD1, PRSS35, IQGAP3, POLE, MSC, ANKRD1, AIFM1, EDA2R, OLFML2B, ATAD2, RRAD, EMILIN2, PLK4, CEBPB, LUM, MMP15, SOX8, SPP1, FAM171A2, FRRS1L, GALNT13, ANGPTL4, CHRNA1, EGFL6, MAFF, MKS1, BCKDHB, NUP62CL, AOX1, SHROOM1, ZNF19, ASB11, MAK16, MICAL1, MS4A7, SOSTDC1, FAHD1, AKR1C3, EGLN3, MDFI, TMPPE, LRRN1, MAFA, SRGAP3, RAD51AP1, PARP3, LIG1, WDR86, GYG2, MMP1, MYO5B, NSUN4, SLC16A1, FANCI, ABAT, GPX2, RMI2, PRR32, MASTL, SLC2A10, SDC3, ZNF385C, TENM3, IFT122, CD8B, MKI67, PRCP, ACAP1, CHAC2, CLUH, NCAM1, CLCN2, COL9A3, MXD3, MYOF, RACGAP1, IKZF1, ART3, ZNF521, IGSF10, NIBAN1, ANKRD33B, BNC2, DHX58, RAPGEF5, VASH1, DYNC2I2, MAGEE2, GPX3, ADAMTS7, PDCD1, SCN1B, PPP1R27, PRXL2B, FGFR2, AHSG, HR, RGS22, PIMREG, GAREM1, ARHGAP28, FAP, MYEF2, LAMA1, CCDC34, RAD51, MAGED1, NEIL3, MXRA8, CDC20, JAK3, FITM2, THSD4, LMNB1, GEN1, IKZF3, UBE2C, KLHDC7A, RECQL4, LRRC17, CDCP1, HOXC10, ANGPTL7, SPRN, RHNO1, AMPD3, ASPM, HTR7, TENM1, PLSCR4, CHODL, VWA3A, SCN8A, ROBO1, CRISPLD1, SLC7A8, SLC22A23, C1QTNF6, CDKN3, EN2, PLD3, ANGPTL6, MELK, SEMA5B, FGF7, LRRC2, ADGRB2, UNC93A, CDCA7, PLEKHH2, PSRC1, HEPH, ADAM12, PIEZO2, CCDC190, JMJD6, TMEM132E, ICMT, DLK1, ANLN, CKAP2, TMEM35A, ARHGAP33, MLXIP, SEMA3A, RRS1, FBN2, VASH2, SH3PXD2B, RETREG1, RORC, GC, EFNB3, FES, COL18A1, PNOC, XPNPEP2, CPE, KCNMA1, IQSEC2, MKRN1, FASTKD4, KCNN1, BTC, ERI2, VOPP1, MTMR7, BRCA1, NDC80, RRM2, ARHGAP11A, TEAD4, MDK, CCNB1, CHRNG, RBP1, DRC4, SSTR2, DTNB, CRABP1, MLYCD, DYNLT2B, CHRD, NOS1, PCDH10, TTC19, ANKRD2, TRIM10, BIRC5, IGFN1, ETFDH, PTPRZ1, KIF18B, ST6GALNAC5, EMILIN3, FZD2, PRSS12, ALAS2, TMEM120A, EDN3, TFR2, PFKFB4, FBN3, CCNG2, TRIM7, DOK6, TMEM141, ATCAY, EPHA3, VWA5A, SESN3, PCDH7, ZBED8, CCNA2, LXN, CNTROB, CTH, TSPAN15, TFPI, ADGRL3, CCDC141, MRPL15, PARVB, FKBP7, TNNT2, BUB1, IGSF3, ADGRV1, IPPK, XXYLT1, ZWINT, SERTAD1, SLC16A3, MLLT3, PYROXD2, ZNF239, FZD6, RHAG, ASTN2, HSPA1A, ABI2, YTHDF1, ANGPTL1, CCNB1IP1, ORC1, CENPA, SSC5D, STIL, CCNJL, GINS1, CAPRIN2, DAP, PDK4, PAFAH1B3, TOMM20, CCNB2, P2RY2, LCMT2, ARHGAP36, FBXO40, IGSF1, SPRY3, B4GALT6, DLGAP5, CHST2, COQ10A, TMEM59L, ARHGAP26, LONRF3, SGO1, P3H2, FOXM1, GM2A, E2F2, MAPK6, THOP1, KCNC2, DCLK1, CDKN2C, CCDC102B, OSTN, TLL2, SEC16B, KIF4A, PROM1, TPX2, SLC46A2, LIX1, DACT1, PUS1, METTL1, CCDC80, KIT, KIF22, HAS3, TGFB2, KCNE5, RASGEF1A, ZNF774, HEBP1, FLRT3, DNA2, ADCYAP1R1, MRC2, CRYAB, GABBR2, GGT5, ARMC12, PGAM5, PIK3C2B, PLCE1, C1QTNF3, CDCA2, SLC27A3, SPECC1, SMIM5, SULF1, BCAT1, PPP2R2B, MTFP1, ZBTB16, ASPN, APOB, FAM171B, ST6GAL2, AIMP2, SOX12, PRKG2, CFAP54, MEI4, MSRB1, COL8A2, RCAN1, UCP3, EPB42, CEACAM16, TIMM17A, CDH7, MON1A, PRRG3, CHI3L1, APLNR, SLC5A6, MEST, HIGD1A, PSME3, ACYP2, OLFML3, ACOT11, ABCA4, KLF1, MYRIP, MEI1, CEP72, FREM2, NIPSNAP1, PPM1K, SIT1, UPK1B, PLEKHG2, LRTM1, ADGRA2, CALCR, FGD3, IGDCC4, CSPG5, WDHD1, HSPH1, SERPINA1, ZBED3, LDB2, EDIL3, SRM, MMACHC, RPP21, FHIT, SLC34A3, BBS9, CDH2, ASB9, PTN, EPM2A, CDKN1A, TIGAR, IGFBP2, PGP, NPR3, FKBP9, GOT2, SKAP1, PARM1, YOD1, DIPK1C, MARS2, PTGES2, RIMBP2, KLHL34, ETV1, ATF3, UHRF1, DBNDD1, CDK6, ZGRF1, STEAP1, FHOD1, HHAT, FOSL2, GNAQ, ESCO2, CDC25A, SIM2, ARHGEF39, E2F8, THY1, GMPR, NGFR, LYPD1, WNK3, TFRC, FRMPD1, HSDL2, FBP2, ENDOG, TIMELESS, DEPDC1, DBF4, AGTR2, CPT1C, DMTN, IL6R, ZNF185, PPTC7, ADAMTSL1, XIRP1, MPC2, SPC24, IGLON5, TOP2A, KIF15, SH3BGRL, SLC6A13, NCAPG, TIGD4, TINAGL1, FAM221B, NUDT16L1, FRMPD4, ZFP30, KCNAB2, PI15, GPR75, RUMY1, HMGB3, KNTC1, PLCD4, AGO4, KLHL13, TMEM86A, OSGIN1, PDLIM4, FSCN1, ZNF367, DPYSL5, ARMCX1, DZIP1, PCYT1B, NUDT8, ERBB3, RALGPS2, MSTN, PCLAF

Column: peerj-08-9957-s008.xlsx-Sheet1-Unnamed_21
Caption: Differentially expressed lncRNAs and their corresponding target genes in E90 and E120 comparisons  Click here for additional data file
Genes (200): UBE2K, LPP, TRIM44, NR6A1, PAQR8, PRKAG2, CDH17, MXRA5, DCLK2, YWHAB, ALMS1, TECPR1, ENOX2, USP22, DYRK1A, TALDO1, NFAT5, ATP2B1, ARL8B, FBXO34, DMD, TLN2, TECTA, ADORA2B, DCLK1, C1D, SPCS3, MYO18B, REPS1, LUZP1, TEX14, ARHGAP24, ANKRD42, SCRN3, TCF12, ANAPC10, NR3C2, INTS7, DHRS12, SECISBP2L, ASH1L, HYCC1, KIAA1328, TFPI, CHD2, GFM2, FRMD3, DGKB, IPCEF1, CDH18, MAP3K13, DAAM1, ANK2, PRKG1, RYR2, AFF3, AGO4, DYM, TRDN, SETBP1, DBNL, PAPOLG, GBE1, IMMP1L, FRS2, LRRIQ3, GPR155, CACNA2D1, TNS1, LANCL2, PPP3CA, KLF12, MRPL13, HNRNPA3, NRXN3, TDRD3, ARL15, GABPA, TMEM108, RNPS1, PDCD11, GABPB2, ZFP91, LUC7L3, KCNIP4, CNTLN, NSUN6, DHTKD1, BOC, REV3L, SMAD2, FBXO10, KCNT2, ZNF45, HPSE, ZNF333, NPAS3, EMSY, MAGI2, DACH1, HEBP2, KIAA1958, PANX1, CHSY3, IMMP2L, EFCAB13, TMEM131, CLTB, CACNB2, CELF2, ACAN, PLD1, NBEAL1, MAOB, TRIP12, DIAPH2, AKAP9, GPC6, KLHL2, PTPRK, LRRK2, COG2, ANOS1, KANSL2, APC, FER, BDP1, ZDHHC18, HERPUD2, LIN52, USP34, LRCH3, ARHGAP18, TMA16, CLK4, PDCD10, ERCC4, MAP10, KCTD9, UHRF2, HIBCH, EML4, PRMT3, ELP3, SP110, UBE2D3, FEM1C, SCN9A, RBM4B, TTC28, PHLPP1, MIB1, PAK1IP1, ZNF777, DIP2C, FAM13A, JAKMIP3, SCAI, PCDH7, CAMKMT, COIL, KREMEN1, PDSS2, SREBF1, MCC, ALPK2, ZNF568, LDLRAD4, HDDC2, CEP57, INPP5A, LPL, ZNF385D, FTO, BBX, ARID1B, OTOGL, ASCC1, HMMR, UNC13C, MCUB, PTP4A2, TM2D1, CLIP1, GXYLT2, TXNL1, LARP7, RNF150, NAV3, SLC30A5, CEP85L, MEF2A, SPA17, EDIL3, CAMK4, PHTF2, CPE, PANK1, METTL9, ETFA

Column: peerj-08-9957-s007.xlsx-Sheet1-Unnamed_21
Caption: D360, and detected 206, 239, 148, and 101 DE-lncRNAs, respectively (Fig. 2C & 2D, **Tables S7**)  Differentially expressed lncRNAs and their corresponding target genes in E60 and E90 comparisons  Click here for additional data file
Genes (173): SSBP2, PRMT3, ESF1, COL15A1, PLD1, PRR16, NELL1, KLF5, GSG1L, ENOX2, CHSY3, NUP58, MEF2A, ARHGAP24, PPP3CA, CDH13, INPP4B, CDH17, CPE, TLN2, HIBCH, LRRK2, APC, ASIC2, SLC35F1, DMD, FAM13A, CNTN5, RAB2A, MIB1, LARP7, ANTXR2, ZFAT, CDKN1C, EXT1, APOO, NLK, SEMA5A, CREB3L2, BORCS7, ANK2, TIAM1, AUH, RARB, SOBP, RCC1, ZNF45, CACNB2, ZNF385D, PCDH7, PKD2, PLK1, HYDIN, FBXO34, SUMF1, CLK4, TDRD3, CAMK4, IMMP1L, UNC13C, IGF2BP3, ZNF568, COPG2, HPSE, TEX14, RBM4B, TBL1X, CEP78, CLASP1, DACH1, ZNF644, ADGRL3, LPP, NBEAL1, MAP10, MAML2, FER, MAP4K3, SCAI, ASPM, RORA, CEP295, LHFPL6, CNTLN, EIF2AK3, CUX2, MCTP1, SPCS3, OXCT1, TALDO1, CACNA2D1, SELENOP, TTC8, LRRIQ3, SCN9A, KLHL31, FBXL7, CELF2, PPM1L, GNAQ, EPHA5, STAG1, LANCL2, ANAPC10, AAK1, ARHGAP26, PTPN12, KDELR2, GPC6, GABPA, TSGA10, KCTD9, AGO4, KIAA1328, NVL, DIAPH2, BTAF1, RNPS1, TM2D1, HDDC2, TGFBR3, UBE2D3, DOP1A, PARD3B, DHTKD1, GALNT13, SMIM19, KLF12, PHYKPL, CDC42EP3, ARL15, NLN, JAKMIP3, TTC28, ADRA2A, MRPL13, XPO6, MAP4K4, PANK1, LRCH3, TRMT44, RABL2B, LIN52, XPOT, USP34, FRMD3, TXNL1, LRCH1, HMMR, MAGI2, MBTPS2, ANKRD42, BBX, OTOGL, PAPOLG, GSK3B, ERCC6, CLIP1, TOP2B, URB2, CDH18, PEX1, ZMYM4, TBC1D8, DYNC2H1, DBNL, TRIM33, ARL4D, MAOB, MAP3K13, CEP85L, CHKB, UBE2Q2

Column: peerj-08-9957-s010.xlsx-Sheet1-Unnamed_21
Caption: and detected 206, 239, 148, and 101 DE-lncRNAs, respectively (Fig. 2C & 2D, Tables S7–**S10**)  Differentially expressed lncRNAs and their corresponding target genes in D0 and D360 comparisons  Click here for additional data file
Genes (84): DERL2, PARP2, TTC28, RBM4B, FRY, MIB1, MAGI2, MAP10, EPS15L1, TUSC3, CEP57, ARHGAP42, RSRC1, SLF1, USP34, BHLHE40, PLCL1, SCAF8, CPEB4, CDH17, PADI2, RBFOX1, DNAJB4, CDH12, CCSER1, IBTK, SLC16A9, PRDM5, ZMYM4, LNPK, SIK3, PPM1L, GALC, ARL4D, SYTL5, NVL, NTNG1, ARHGAP24, NTM, TEX14, MEF2C, ZNF667, SIK2, GPD2, TMEM108, INPP5A, MBNL1, RALGAPA1, WAC, ZNF385D, ZMAT4, MYO1D, TCF12, SOX6, HIF1A, KCNQ5, STARD4, PTPRQ, SLC5A3, MACROD2, DIAPH2, SORCS3, IER5, SARAF, ZZZ3, AMPD3, AGO4, SEC63, HJV, PTPRG, STAC, PGGT1B, ASCC3, MAOB, C2CD5, ZBTB47, TRDN, IYD, ROCK2, HSPBAP1, SLIT1, GTF2F2, GRID2, IL1R1

Column: peerj-08-9957-s003.xlsx-Sheet1-Table_S3_Differentially_expressed_mRNAs_in_E60_and_E90_comparisons
Caption: the five developmental stages, we found 693 (352 upregulated) DEGs between E60 and E90 (**Table S3**)  Differentially expressed mRNAs in E60 and E90 comparisons  Click here for additional data file
Genes (602): MAP3K7CL, KCNK1, TBX21, NKAPL, EDA2R, TSKU, POLM, MUC1, TMOD4, SHOX2, COL16A1, SMYD3, CCN4, EML4, PI16, SALL2, CPXM2, PI15, MYL3, C1QTNF5, MPZ, CHRM2, MBP, ZNF598, LYNX1, SHC3, AHI1, MED25, NR4A1, CNR1, MDGA2, ELN, EBF3, MYOC, PYGM, ITGA4, APBA2, IL18, ATP6V1A, ZMIZ1, EP400, VIT, KIAA0825, ABR, GHDC, PERM1, SAXO2, PREX2, UBXN2A, NRXN1, RWDD3, DSG2, ABCA3, PPM1B, GFRA1, KCNE5, POLE, POLN, FBLN1, TMIE, ZIC3, TMEM231, SMOC2, TMEM33, DAPL1, ASB5, HOPX, MCRS1, OSTM1, PDLIM3, SMCHD1, FRMPD3, CD53, PARVB, BCKDK, DPP4, WDFY4, ZNF385C, CD276, CNTN5, FAT3, CYYR1, SLIT3, YARS1, PLEKHN1, ANKRD13B, CFAP70, RIPOR3, SYT2, PSMA3, IGF2BP1, UBE2G1, GRM7, CITED4, ZNF469, CNTLN, KLHL15, MAPK10, SERPINF1, TMEM59L, PLEKHB2, GJA4, PENK, CAPG, MYO15A, KIF17, KLHDC7A, GMPR, TG, ELF4, ABHD10, NLGN4X, FMOD, PADI2, ISG15, CTXN2, COL2A1, INTS9, HYCC1, ACTN3, LIPG, TBC1D19, PKHD1L1, GAS2L2, CCDC190, RSPO2, ASB15, NOVA1, IFI6, MIS12, PHETA1, SLCO4A1, IFRD1, KCNC1, ACSL5, CACNA1C, RSPH9, CBLN2, RPS6KA3, ZBED2, AEBP1, DTNA, DGKI, FHOD3, RORA, CTHRC1, LTBP2, RGS11, NAV1, RASGRP2, KCNAB2, SFRP2, NLRP6, RBKS, ZNF641, ARHGAP44, MTCL1, REC8, BTC, WDR89, HOXC5, PTPN23, TAB3, KRT1, KCNMA1, THAP8, PLA2G4A, ACAT1, ANGPTL6, SKIL, CAV2, FSCN2, KCNK2, TRAM2, THBS4, LRFN5, TXNDC8, CIDEC, GREM1, EFHB, TNNT1, TMEM140, PPIF, TREX2, NIPSNAP2, ASB18, ALAS2, GATA6, SSC5D, ESR1, VIPR2, TTC6, ISL2, COL11A1, C1QA, MYBPC2, TMEM187, GABRB1, SLC6A20, FBXO45, KBTBD13, ZC2HC1A, DERA, KRT15, ERMARD, CAAP1, BOC, BCL11B, BCORL1, BLNK, CD74, NRK, TMEM87A, TAF13, CYSTM1, PMS1, EPHA5, CGRRF1, AHCY, PLAC9, ST3GAL4, TTLL7, STK17B, CDH8, FAM117A, SRR, ZFHX4, IL6R, ETV1, IDH2, GABRG1, DDC, PRSS35, RNF24, GAS2, CNIH2, PLEKHG6, LRRC34, FER1L6, ZCCHC12, ENTPD1, WWP1, THBS2, CSMD3, CAMKV, KCNE3, CIT, STS, AASS, PER1, PRKCB, HMCN2, LGALSL, MEI1, CMIP, CA10, LDOC1, DCX, STK32A, PPP1R3A, SLN, SHISA3, MTUS1, JAML, PDF, ADIPOQ, NLRP1, BLOC1S6, XPO4, ANKRD29, TEX29, VHL, ADORA1, NHERF4, ABI3BP, CCDC69, PLIN4, PPL, WDR25, LRRC39, CACNA1G, DNAI7, ME3, MYL6B, SLC45A4, IQCK, CPT1B, LSAMP, C1QTNF7, GPAT3, CDC50B, YPEL4, FABP7, MKKS, LAMA1, SYCP1, GAP43, TAFA2, MUSK, HS3ST3B1, TMEM132E, PRCP, PDHA1, CEP250, BBS9, MYL7, BAMBI, VWA3B, CDC23, NTRK3, RCC1, CAVIN4, ATPAF1, MX2, PLK1, MX1, COL6A3, GJD2, MICU3, PTGR2, MYOZ1, RRAS, B3GAT1, KLB, ZFHX3, ACOX2, TSPAN12, ANO3, ACAN, S100A9, ADAMTSL4, PAX1, UHRF1, SACK1H, MMRN1, NLGN2, ABCA4, KRT17, PDZK1, BTG3, EPYC, KDELR3, TMEM100, CHRDL1, AGBL1, MAMDC4, AJAP1, VWA3A, ZC2HC1B, THNSL1, DUSP1, ADGRB2, BMAL1, HTRA3, TPM3, CCDC102B, MYLK4, GKAP1, CMBL, NAIF1, HR, LMBRD2, IL33, STAG2, GALNT13, DOC2B, SLITRK3, MELTF, SNCAIP, NTMT2, CISD2, ARFGEF3, RPS6KA4, CH25H, ITGBL1, CAPRIN2, COL5A1, SLC29A2, COL11A2, KIF24, AFF3, TMEM65, ESRRG, KPNA3, SWT1, CCKBR, STAT6, SLC16A3, TFB2M, YY2, FKBP5, ATP2A1, GGT6, PLSCR4, TENM1, REL, UFC1, FMN1, DLG2, SOCS4, MTHFD2L, CFAP74, RDM1, JMJD7, BEX4, FGL2, CCDC66, LIPH, COL25A1, JRK, CCDC68, GPR135, GLDC, PPM1K, NYAP1, USP16, SLC22A3, PHACTR3, ATP4A, FAM177A1, FAM217A, TNMD, HMCN1, SOD2, AFG1L, RALGAPA2, LRP8, GPR34, TPM1, HIF3A, GLIS3, ADAMTS14, ZNF516, PIP5K1C, CIC, BCHE, ZNF672, GTF2IRD1, MMP1, SPEM1, COL9A2, CD3E, USB1, HSPA1A, IGSF10, USP50, CFAP100, KITLG, RAB3IP, CEACAM16, CHDH, SLC7A10, B3GAT2, GPCPD1, MYH7B, CRISPLD2, ATL1, CDHR1, RFC4, SDK2, LRRC51, DYNLT2B, TENT5C, LEFTY2, INPP5F, KCNQ3, UPP1, CIZ1, TMEM182, CTNNA3, NTM, LUM, RBM20, NDUFB11, RIPK2, PGAM2, NUBPL, MBTPS2, EMC7, PARN, ASTN1, GPN3, DIAPH2, OLFM1, RPGRIP1L, DUSP26, ZDHHC2, SNX13, ERAS, GRIA3, GPRC5C, ADGRL4, CCL21, SYT1, SRGAP2, SDC3, RPL3L, LOXHD1, COL9A3, FBN2, ZNF185, PAK5, FRMPD1, ENO3, PLPPR4, MINDY2, SRP54, CKB, ADCYAP1R1, PRRT4, FAM167B, FOXP4, NOXA1, PSMB9, POLR2B, YEATS4, DUSP22, CACNA2D3, DIRAS2, ACTG2, SLC31A2, ADAMTS7, MANBA, TP63, EMC2, VNN1, HSPB8, BCO1, RCC2, PNCK, MYC, GRIA1, COX5A, MAB21L2, ZNF684, HOXA10, DSP, COL8A1, BFSP1, CSF1R, ALKBH1, TMEM62, LMOD2, TXN, DRP2, ARHGEF10, PDE4B, ZC4H2, DDIT4L, CX3CR1, PLAC1, KERA, EMB, ATP8B4, TGFB3, SKIDA1, TSPYL2, PPP1R15A, SMTNL1, KCNJ12, ANKRD23, TMEM35A, GALNT10, KCNB1, IL12RB2, PRKAA2, ADA2, LRRC38, MGAT5B, RPTOR, ABAT, MMADHC, ZBTB16, RGS5, LAMP3, PLAC8, SMIM8, MARK4, ETV5, EYA2, BOLA2B, TTC31, ARHGEF37, MAP3K6, CEP57L1, STARD8, SERTAD4, OSTN, FAM81A, METTL21C, DPP6, PCYT1B, TNFAIP6, COMMD10, PDPN, VEGFC, LEP, ERN1, HPCA, BGN, BPGM, SLC9A2

Column: peerj-08-9957-s004.xlsx-Sheet1-Table_S4_Differentially_expressed_mRNAs_in_E90_and_E120_comparisons
Caption: between E60 and E90 (Table S3), 799 (278 upregulated) DEGs between E90 and E120 (**Table S4**)  Differentially expressed mRNAs in E90 and E120 comparisons  Click here for additional data file
Genes (690): SPTA1, MAFB, KCNK6, EHD1, KIAA1671, DHX58, EFCAB5, CAV2, RABGEF1, CCNK, MGP, USP50, S1PR1, TFPI, IER5, SYN3, ANPEP, GJB1, ENTPD4, MAPK8IP1, TSPAN15, MYOT, CPAMD8, CFD, IP6K3, CDH15, BICD1, CAMTA1, ANKFN1, PCOLCE2, KBTBD12, PTGS1, TCP11L2, MYBPC2, CDH2, LPL, TUBA8, DENND1C, SDK2, ZIM2, FAM180B, DOK2, TINAGL1, MVP, FBP1, PER3, B3GALT2, LSP1, HSPA6, CLIC5, ASCC3, PPP1R16B, PLXDC1, UNC5CL, ADAMTSL4, AQP7, EFNA1, PCDH7, MT3, ACKR3, PDLIM1, SLITRK4, TPST2, MRPS22, ABCC8, MFSD6L, CFAP61, AGBL2, MYO5B, NFE2, DPF3, MCTP1, AGO3, F8, CHST3, APOE, PDZRN4, RTP4, NALF1, ISLR2, KLHL33, CBLN2, QRFPR, MFSD2A, TTC39B, TMEM38B, WDSUB1, KLF9, NOX5, AHSG, UTP20, CITED1, NDRG4, SLC43A2, COL4A4, PEG10, VEGFA, NPAS2, ALDH1A1, SERPINF1, RGS5, LURAP1, ZNF280C, HMOX1, TSPAN13, RALB, PLIN5, ADRB2, SIK2, CD300LG, FIBIN, GJD4, NRCAM, AFF1, AMPD1, NKAIN1, MCOLN1, TCAP, PLEKHF1, IGF2BP3, CDH18, SCN9A, SEMA3A, NCKAP1L, TIGAR, KLF13, SLITRK6, GPC6, ENHO, SDCBP2, HAPLN2, GASK1A, NPR1, COLQ, PAQR9, ACVRL1, RFTN1, CCDC160, FAM174B, PARP8, SHANK3, BATF2, CDK6, COL6A6, HR, UFC1, HAP1, RGS2, TCF21, SLC35F1, CERS6, BCL6, KCNS3, RASEF, PCDH12, ARHGEF10, PTPRD, MST1, MTX2, GNAI1, IFITM3, ROBO4, PTGS2, PEBP4, FANK1, SLC16A7, SCN7A, ATG9B, GABRA3, RFLNB, LPAR2, THAP8, TCEAL9, SELL, FBP2, IL2RG, SLC35A2, ZBTB20, BHLHE40, EPB41L3, RBP1, ALDH1A2, SHROOM4, CDKN1A, KCNE5, IGFBP3, PHLPP2, ANOS1, HJURP, UBE2E2, SLC25A12, RHBDL2, SCN1A, SMIM8, IL17RC, PGBD2, SCARB1, APOD, NELL1, AHCY, SEC23IP, LRFN2, IDH2, PRR32, IFI6, IMPA2, ARHGAP36, HCN1, PGAM2, PCSK5, IFT140, OAS1, MYO1G, CCDC80, POPDC3, POSTN, LMO3, VCAN, RRAD, ENO3, CFH, SAP30, SOD3, CKB, COQ8A, MYOZ1, MYOC, SSC4D, CLCN1, CHRNA3, ACADS, PPP1R3C, CLCN5, ZNF684, RPL3L, PSMB10, ART3, GBGT1, MID1, FAR2, DBNDD2, VSIG10, CDK5R1, IL2RB, VTN, CEP97, NOG, PCNX2, PVALB, MYL6B, TSPAN9, TREML2, DUSP22, MYH11, GALNT16, TAFA1, ALPK2, FOXF1, STX3, PLCD3, CHMP4C, DBP, PHKG2, PFKP, TMEM220, HHATL, GGT6, CD79A, GPR37, ACTN3, ZIC3, RRP1B, ALDH1A3, MYO15A, CYSTM1, C1QC, LPXN, CACNA1C, MTURN, FBXO10, NXPE3, FZD6, RYR3, AR, KCNN2, CTNND2, LRBA, ITGBL1, STBD1, CPZ, PARP12, SCG5, GABRG1, XAF1, ZSWIM5, UNK, POPDC2, ECSCR, PPP2R5A, NOTCH4, DRC7, PTPN6, CCL21, MUSK, SPG21, CLEC3B, ANKRD2, VWA3A, CEBPA, KANK3, TRDN, APOB, TIFA, DPP10, CD83, ZC3H12A, COX15, AGT, GIMAP1, PEG3, ULK1, ARHGAP32, TM7SF2, JPT1, CCDC85C, FGL2, PROM1, SLC15A5, IER3, ISYNA1, S100A8, NMNAT3, GC, SLC48A1, DDIT4L, PLCD4, INTS14, LNX1, DPYSL5, NDUFS4, TMEM200A, GREM1, ABCA6, HMCN2, HCN4, ITFG2, MBNL3, LHX4, TRAF3IP3, RAB38, SOSTDC1, NOTUM, SEMA3G, KIAA0040, CTNNA3, TTLL9, FUOM, IFITM10, SHISAL1, C1QTNF5, SH3RF2, CST6, SNTA1, HTR7, PERM1, NKAIN3, TEX9, S100B, IKZF3, KLF14, GABRE, FSCN2, CCDC89, LARS1, ZNF831, FLT4, AHSP, HOXB5, MAP10, ADIPOQ, ALB, AFP, DCX, KYNU, TRIM10, MAP4K1, RFC5, METTL8, FRMPD1, PPEF1, ERBB3, ZCCHC12, GTSE1, HEMGN, WNT2B, CLIP4, PLEKHO2, CNMD, CSRP3, DRD1, CAMKV, SLC6A13, BARX2, FAM180A, CHST14, OAS2, LDHD, LEP, CKMT2, ADPRHL1, PAG1, KCNC4, DHRS12, IFI16, KCNN1, EFR3B, FGF6, TIMP4, COL24A1, NNAT, APOC2, IGF2BP1, PRRT4, ECH1, RNF181, BBC3, FHL5, SGSM1, MATN4, LPCAT3, FGA, PRDM1, IFIH1, MLXIPL, ATP1B2, NOS3, GATM, THBD, BOLA2B, GDAP2, LLGL2, CAMK1, TMOD4, TRAM2, FRZB, PDLIM3, SPP1, NFIX, LCN8, TSEN34, CRHR2, TSPAN12, IGFBP2, NR1D2, ZPBP, FREM2, TET1, MOXD1, ITGAL, RGCC, SFRP4, GLI1, FBN2, ABCA4, LGALS12, RIC3, SPOCK2, PI16, PARP10, SMAD6, ZDHHC21, DAPL1, CAV1, MUSTN1, MOV10L1, NDUFA13, ADIRF, CHRDL2, GNRH2, FADS2, APOA2, TKT, CD40, GALC, C1QTNF1, BEX5, TPSB2, NLRC4, KLHDC8A, PGF, IL17B, DIO2, DNASE1L3, TNC, SLC2A4, SEMA6B, FMOD, IL12RB2, ZHX3, CAMK2B, GXYLT2, SEMA6C, SCML4, COL19A1, SNCG, YPEL3, ANO5, IFIT3, THAP2, RARRES2, TH, PRELP, PTPRC, CCL16, ANGPTL6, RAB11FIP4, PLIN1, LMOD2, FNDC4, GRAP, CNTN3, S100A9, COL25A1, CRB2, LRRTM3, PPP2R3A, HS3ST4, SGK1, QPRT, TMEM52, GPT2, HID1, HOXC10, ERG, PON3, ATP2A1, DNAAF6, RNF2, GNG11, KCNJ2, MUC20, PAK5, CDH12, PLN, PPP1R9A, PSMA3, FUT8, KLHL14, REEP6, DMKN, FZD9, ARMCX4, IQGAP2, FBXO32, ASGR2, TNNT2, LYN, CALHM5, TSGA13, BCAT1, TLR8, RHAG, KCNT1, UBE2K, SEMA6D, NRAP, OTOR, TMEM26, INTS10, SPOCK1, KIF15, NUPR1, NCEH1, RGS3, MSC, MGLL, PDGFRL, ATP1B1, ZC3HAV1, GPAT3, ELAVL2, ITGB4, SH3TC1, RIGI, IFNLR1, GPT, TEAD4, SNAP91, FAM81A, CPNE1, MYL10, UCP3, ATP1A2, SP110, COL15A1, STAT6, EMILIN3, TNNT1, CCDC121, MGST2, CHRNG, CLDN1, LCP2, SYN2, HSD11B1, ZNF664, MCM6, TMLHE, ALS2CL, ATF3, PARVB, NEFL, BCL6B, RSPH9, RPS6KA2, ACKR4, BTNL9, SMYD2, ZHX2, CACNG7, PTPRT, TBXAS1, STAP2, CXADR, XIRP2, UNC13B, GREB1, SPON2, ITIH3, TMTC1, CHRNE, FABP5, EPB42, EEF1A2, HSPA1A, KERA, PLG, PABIR2, CPXM2, HOXB7, GSTA1, ARMCX1, SPEF2, MIMS2, HELB, KLHL6, SLC38A4, SHROOM3, RSAD2, SERPINF2, KLF1, COL23A1, GFRA2, CASQ1, NOS2, LRRC2, RETREG1, MYMK, FNDC5, LDLRAD3, DKK2, SLN, STK26, MX1, OXCT1, CXCL9, GJD2, RAB9B, PARP3, SLC4A1, DUT, WDPCP, TNMD, FGL1, NPTX1, ANKRD23, F10, GET1, GHDC, NDRG2, SNTG2, ZSWIM6, ATF5, KLHL34, TUBA4A, COL11A2, AHNAK2, ELN, MTMR14, TNFSF18

Column: peerj-08-9957-s009.xlsx-Sheet1-Unnamed_21
Caption: Differentially expressed lncRNAs and their corresponding target genes in E120 and D0 comparisons  Click here for additional data file
Genes (121): TRDN, MTUS1, AGO4, ASCC1, LUZP1, MAOB, PSD2, C1D, HJV, PDCD10, SLF1, GFM2, PTPRK, TDRD3, FTO, RHBDD1, EFCAB13, MACROD2, GPR155, KLHL33, BDP1, SAMD4A, FANCI, RABEP1, CCSER1, FOXN3, PHLPP1, PID1, CNOT2, PARP2, ARHGAP18, VPS13D, RAD17, TMEM108, ALMS1, ELP3, DHX34, PPM1L, DMD, ERCC4, TEX14, DYRK1A, GBE1, CCDC18, MCHR2, ZMAT4, TRIP12, ZFP91, ZMYM4, TRAF3IP2, LNPEP, CEP295, ZNF385D, MRPL15, NPAS3, COQ8A, PADI2, SP110, ARHGAP24, XG, MALSU1, CRBN, ZFP28, SBF2, CPLX1, LARP7, IMMP1L, CDKN1A, MAP10, MON1B, MMUT, ULK4, AFF3, ADPRHL1, MAGI2, RAB11FIP3, GUCY1A1, NRXN3, SCRN3, USO1, DIP2C, IBTK, RNF150, SLC16A9, MBNL1, KREMEN1, LNPK, NFAT5, CEP57, CAMKMT, SPCS3, RUNX1, PANX1, TES, DERL2, XYLT1, DLK1, PSMC1, PDSS2, IMMP2L, WAC, DICER1, YRDC, AEN, SIK2, MED17, POFUT2, SECISBP2L, CASP7, SLC30A5, ANOS1, NFE2L2, CDH17, SIK3, ZNFX1, INTS7, PGGT1B, MAP3K10, WDR53, TFPI, SMC5
